Source: Rummagene, which extracts columns of genes from supplementary tables. Genes are given as human symbols even where the study used another organism, and not in the table's order.

Genes (35): MLN MEX3A AP3B1 NAALAD2 IPO9 STAG1 CCK PSD2 DGKB EFEMP2 MAML3 RPTOR IGSF9B RGS12 FOXO3 TRAF3 ZKSCAN5 TNNI3K SYT16 BRWD1 IGF1R GRID1 TAOK2 ZBTB35 SDCCAG8 RMC1 JAKMIP3 MAST3 BRINP3 AGBL4 KCNH2 PITPNM2 MAP6D1 WNK1 UBASH3B
Column: 41431_2021_978_MOESM3_ESM.xlsx-Sheet1-Gene
Caption: Finally, we employed 67 SNPs as IVs for our secondary MR analysis (Supplementary Table **S2**)  Table S2

Genes (266): TRMT61B TFR2 NREP FOCAD SMIM1 DENND2B CIMAP1B NRG4 CACNA1C FAM174C EGLN2 PRKAR1B GFI1B IL33 SHROOM3 DST BRD3 NT5C3A EIF2AK4 PPP1R1B KPNA7 MAPT ITPR3 MAP4K5 STK36 GLIS3 VEGFA ACO1 FADS2 ACMSD UGT8 GDF2 SBF2 SLC20A2 ARMC2 SRPRB AK1 ZDHHC19 PRDM16 RFWD3 HHIP KLF1 TFCP2L1 ERG CCND3 H1-0 SH2B3 NOL4L KLF7 LSM4 HDGFL2 ABCC6 WNT7B ZRANB1 NPRL3 RCL1 CHCHD10 E2F2 NECTIN2 TXNL4B TMPRSS6 ZFYVE1 CARMIL1 LTBP4 SULT1A1 NGF MECOM TOX2 TP53 ZBTB38 SPECC1 CRK CDA BRF1 BCL11B MIPOL1 SDCCAG8 EXOC3L2 PDGFRA PXK A4GALT MEF2C PFAS THRB FBXL5 HK1 GPRC5A ITSN1 ARHGEF40 TUBD1 TERT TBC1D4 CEBPG PLCB3 PHGDH PKN2 TMEM72 BBOF1 KLRC1 ETV6 SENP7 PTBP1 STN1 ZGPAT ATP8B1 FMN1 SLC6A4 NRAP PNPLA1 MLEC CTDSPL PLPP6 AUTS2 CPEB4 HNF4A SLC12A7 ARID1B TADA2A OSMR ARK2N SNX1 MTFR1L GAS6 TAF5L BCAS1 TRAIP JAG1 ATR FNTB TRPS1 PDE10A LARP4B PROX1 CHEK2 AGMAT GMDS HAVCR1 HOXA9 FAM13A ZNF335 USP1 COMMD1 NFE2 TUBB1 MPZL2 LST1 PRR12 PTPN14 SPTA1 SLC7A9 MITF MACIR SMAD7 TEX9 ATAD2B BCAS3 PEAR1 ASF1A HOXD11 BPIFC B4GALT1 ERI1 TNFRSF13B ESR2 KDM2A KCNJ12 INTS8 FRMD4A DEF8 CHCHD2 BACH2 C11orf65 TMC6 SLC16A10 BBS7 H2AZ2 GMPR STARD13 PRKAG2 KIF1B C20orf203 PTPRF DNM3 EDN1 IQGAP2 BCL2 PLCL2 PDE8B WIPI2 WSB2 MDM2 THADA L3MBTL3 AKAP13 STX1B TBX6 ARID2 IRF2BP1 FBRSL1 CCDC92 MAU2 RAD51B AKAP8 EIF4G1 TRIM58 AFMID ELP4 CDK5 PBRM1 CLCNKB SPPL2A BAZ1A AFF1 EIF4G3 FAM222B KAT2B UBE2E2 BCL11A RGS3 MAST2 RNPEPL1 EPB41L5 CTCFL ZFPM2 MYO16 SMARCD3 TSPAN32 NDUFAF6 ABO PPARG GRB10 ANGPT1 RREB1 LY75 IKZF1 RGS14 LIN54 NPLOC4 COG1 RRM2B PRKCE SLC14A2 DOT1L PKIB ADGRL4 VAC14 SAE1 SCGB1C1 FOXP1 NR2E3 STMP1 NCOA7 ZFPM1 EGLN1 DHRS3 ZBTB16 SP1 FCGR2A CHD3 ACOXL AXL SUSD1 BMAL1 STRADA SLC39A8 LHX3
Column: 41431_2021_978_MOESM6_ESM.xlsx-Sheet1-Unnamed_1
Caption: finally got 438 IVs for the RBC MR analyses after LD-based pruning (Supplementary Table **S5**)  Table S5

Genes (81): SMG6 TOMM40 RABEP1 LINGO2 DMXL2 STXBP6 ETV5 ASB4 ADCY3 IFNGR1 ZBTB10 NT5C2 PGPEP1 CREB1 HIF1AN TLR4 GBE1 KCTD15 ZFP64 GNPDA2 ERBB4 USP37 POC5 LMX1B GRID1 HSD17B12 SLC39A8 HNF4G MAP2K5 GALNT10 OLFM4 FPGT-TNNI3K HHIP ILRUN FOXO3 EPB41L4B RPTOR UBE2E3 LRP1B NAV1 TFAP2B CADM1 GPRC5B MC4R CADM2 PTBP2 AGBL4 RARB BCDIN3D TRIM66 BDNF NLRC3 SBK1 RALYL NRXN3 SCARB2 TCF7L2 EHBP1 FTO PRKD1 QPCTL ETS2 GRP CLIP1 GNAT2 SEC16B MTCH2 PRKN NEGR1 INO80E TAL1 FIGN CBLN1 FHIT RASA2 RMC1 TMEM18 CCDC171 KCNK3 FUBP1 ZC3H4
Column: 41431_2021_978_MOESM2_ESM.xlsx-Sheet1-Gene
Caption: 50%. The association summary statistics of the 91 IVs is shown in Supplementary Table **S1**  Table S1

Paper: PMC9091238
